Gene lists read by software from the paper's tables and supplementary files (Rummagene). Names were converted to human gene symbols, whatever the organism studied; row order is not kept.

Genes (26): APC CAV1 CCND2 CD44 CDKN2A DAPK1 DLEC1 EDNRB ESR1 ESR2 FHIT GPX3 HRK INTS6 LAMA3 LDHB LPL PDLIM4 PTGS1 PTGS2 RASSF1 RBP1 SCARA3 TGFBI TIMP3 TNFRSF10C
Column: v1.xml-Table_1-Gene

Paper: PMC4441323
